Paper: PMC11379071
Gene lists read by software from the paper's tables and supplementary files (Rummagene). Names were converted to human gene symbols, whatever the organism studied; row order is not kept.

Column: ijbsv20p4146s3.xlsx-S1-Antibody-Antibody
Genes (16): ATF4 CNOT1 GAPDH IGF2BP1 IGF2BP2 IGF2BP3 LATS2 METTL3 PAN2 PARN PSAT1 YAP1 YTHDC1 YTHDC2 YTHDF1 YTHDF2

Column: ijbsv20p4146s3.xlsx-S3-primers-Unnamed_1
Genes (13): CNOT1 CTH GAPDH LATS2 METTL3 PAN2 PARN PHGDH PSAT1 PSPH SHMT2 YAP1 YTHDF2

Column: ijbsv20p4146s4.xlsx-工作表1-Gene
Genes (10): ALKBH5 EIF3F FTO METTL14 METTL3 WTAP YTHDC1 YTHDC2 YTHDF1 YTHDF2
